Gene lists read by software from the paper's tables and supplementary files (Rummagene). Names were converted to human gene symbols, whatever the organism studied; row order is not kept.

Genes (44): DGUOK, MECP2, TTN, ARID1B, WDR81, ADK, NSD1, MFSD8, SGCA, FBXL4, RAB3GAP1, HEXB, GRIN2B, COLQ, ADAT3, IGHMBP2, KCNQ2, MYO7A, INSR, PLA2G6, PSAP, ASNS, KCNQ1, CLCNKB, CLN6, SNX14, CA2, COQ8A, ASPM, WWOX, CTNNB1, STXBP1, CDKL5, TJP2, FKRP, COL6A2, ALDH7A1, L2HGDH, C12orf57, HRAS, NF1, SLC13A5, KMT2A, DLD
Column: ejhg2016146x2.docx-0-Table_S2_Recurrent_genetic_findings_among_cases
Caption: Click here for additional data file

Genes (247): ASAH1, SUOX, PEX6, SLC37A4, HERC2, LIPH, SGCA, GALT, CTSA, COL1A2, CLCN1, TTN, RAF1, SHOC2, COL6A2, KMT2A, ACADVL, F7, CDK5RAP2, HADHB, PGAP1, TGFB3, SLC52A3, PKHD1, COQ8A, TECTA, CYP2U1, PCDH15, DNAAF19, CFL2, KRAS, MTM1, NTRK1, POMK, SERAC1, MGP, COLQ, ISCA2, NF1, RBBP8, ALDOB, STXBP1, ADAT3, COL4A1, KIF1A, VRK1, NDUFS4, PC, JAG1, SLC2A10, LRSAM1, ABCA12, IGHMBP2, GCDH, CLDN16, CBL, POLG, CD59, CHD7, ZEB2, STAC3, SAMHD1, RMND1, POMT1, ARL6IP1, ATP6V0A4, CSPP1, IDS, PPOX, ADNP, WWOX, DYNC1H1, PTCH1, WDR81, RARS1, GJB2, PSAP, KCNA1, KCNQ1, SNX14, KAT6B, SLC26A2, MBD5, EFEMP2, TRIOBP, FOLR1, SURF1, PCK1, PTPN11, RAB3GAP1, PGAP3, MMP13, PKD1, ARID1B, PGK1, NALCN, ACE, UNC80, PAX6, MED12, PCCA, OCLN, AR, ADK, ANKRD11, OXCT1, NRAS, KCNQ2, RSPH4A, FANCG, DGUOK, FOXP1, HEXB, SPG11, SLC19A3, CBS, DEAF1, SETBP1, PLA2G6, COL4A5, NPC2, GAMT, IL12B, CC2D2A, TMPRSS15, PPP2R5D, SLC1A4, FBN1, MFN2, CREBBP, CDH23, KCNA2, FBXL4, FBP1, FOXG1, POMGNT2, EPCAM, MYO7A, SLC12A1, SLC12A3, SCN9A, MPLKIP, LARP7, AIPL1, ANTXR2, SLC2A1, SMC1A, KCTD3, ROBO3, COQ8B, DOK7, MTRFR, DLD, DYRK1A, DARS1, BBS4, MECP2, HSD3B7, CLN6, GBA1, TPP1, SCN1B, CDKL5, SLC16A2, C12orf57, ALMS1, OPA1, NEU1, NDUFV1, MAGEL2, TJP2, TERT, ALG3, TRAPPC9, CLCNKB, PCNT, UBE3A, DSG4, KCNJ10, HPS3, CRLF1, KAT6A, SATB2, STXBP2, PEX11B, PDHA1, MT-CO1, CRTAP, MEFV, ASPM, ASNS, PEX1, SNAP29, USH1C, MFSD8, MMAA, NOTCH2, MYO15A, ATP1A3, AHCY, P3H1, PRDM12, TRDN, INSR, SPATA7, RAG1, CTNNB1, CA2, COL2A1, TGFB2, GUSB, ABCA3, IQCB1, CLP1, SLC13A5, ASL, ALDH7A1, SCN1A, AP4E1, CEP290, FKRP, EPG5, PURA, L2HGDH, IFNGR2, RYR1, RELN, SLC17A5, CHD2, NSD1, GRIN2B, MGME1, DNM1L, GIPC3, SCN2A, SLC7A7, ETHE1, CAPN3, GATAD2B, HRAS, MPV17, COL6A3, NEFH, CYP21A2, GPSM2, RIT1, RECQL4
Column: ejhg2016146x3.docx-0-Table_S3_List_of_variants_identified_among_positive_likely_positive_results_from_probands_undergoing_diagnostic_WES_6
Caption: Click here for additional data file

Genes (6): SCN1B, FRMPD4, KCTD3, PPOX, PTPN23, SCN3A
Column: ejhg2016146a.nxml--Gene
Caption: and were thus able to validate this gene as causative for a specific phenotype (**Table 3**)  Validation of recently reported genes as associated with specific disordersKCTD3PPOXSCN1BSCN3APTPN23FRMPD4

Paper: PMC5255946
